Gene lists read by software from the paper's tables and supplementary files (Rummagene). Names were converted to human gene symbols, whatever the organism studied; row order is not kept.

Genes (6): C16orf95, FBXO31, JPH3, KLHDC4, MAP1LC3B, ZCCHC14
Column: 13023_2022_Article_2248.nxml--Gene
Caption: (proband versus both parents), we found a de novo heterozygous deletion of 693 kb (chr**1**)  List of genes and their transcripts included in the chr16q24 deletion carried by the proband (UCSC Genomic Institute. UCSC Genomic Institute (University of California Santa Cruz)C16orf95FBXO31MAP1LC3BZCCHC14JPH3KLHDC4

Paper: PMC8887189
